Paper: PMC11413335
Source: Rummagene, which extracts columns of genes from supplementary tables. Genes are given as human symbols even where the study used another organism, and not in the table's order.

Column: SRT-30-e13906-s002.xlsx-Table_S2-Unnamed_3
Genes (91): IL33 CCL13 IL18 EIF4EBP1 KITLG IL24 IL10RB LTA CCL7 CD244 TSLP CST5 MMP1 CSF1 NTF3 CD5 IL6 IL2RB CXCL5 FLT3LG FGF23 ADA IL4 IL20RA IFNG HGF IL12B IL1A CCL11 CD40 ARTN CDCP1 NRTN LIFR TNFRSF11B CCL8 IL17A FGF21 CXCL1 IL15RA CCL25 CCL3 CXCL10 CCL19 FGF19 CCL20 PLAU IL17C TGFA TNFSF11 TNFSF14 VEGFA SLAMF1 CCL4 TGFB1 TNFRSF9 CASP8 CXCL8 CXCL6 SIRT2 S100A12 TNFSF10 CXCL11 FGF5 AXIN1 LIF IL7 TNFSF12 NGF STAMBP IL2 CCL23 IL13 IL5 CCL2 IL18R1 GDNF CXCL9 SULT1A1 IL10RA IL20 CCL28 OSM CX3CL1 DNER IL10 MMP10 CD6 IL22RA1 TNF CD274

Column: SRT-30-e13906-s002.xlsx-Table_S2-Unnamed_4
Genes (71): KITLG IL17A IL22RA1 NGF CCL7 IL5 CD6 MMP10 IL18 TNFSF14 HGF IL12B IFNG CCL13 IL10RA IL2RB CCL23 CXCL5 TNFRSF11B CCL2 IL17C TGFA DNER CCL8 CCL28 IL20RA NRTN CXCL1 CD244 ARTN LIFR SULT1A1 IL2 AXIN1 IL10RB CCL20 NTF3 SIRT2 IL7 IL10 LTA CXCL11 CXCL9 S100A12 CD40 ADA CST5 TSLP CCL25 CXCL10 FGF19 CD5 CCL11 SLAMF1 CD274 TNFSF10 CSF1 TNFSF12 OSM CDCP1 CCL19 TNFSF11 IL13 LIF CX3CL1 IL6 IL4 CXCL6 TNFRSF9 CCL4 TNF

Column: SRT-30-e13906-s002.xlsx-Table_S5-Table_S5_Two-sample_MR_analysis_of_the_causal_association_between_inflammatory_cytokines_and_mental_disorders_Step_2; SRT-30-e13906-s002.xlsx-Table_S6-Table_S6_Sensitivity_analysis_of_causal_association_between_Inflammatory_cytokines_and_mental_disorders_Step_2
Genes (14): CXCL1 CCL11 FGF19 CXCL5 HGF IFNG NTF3 DNER TGFA IL5 CD40 LTA CCL19 AXIN1

Column: SRT-30-e13906-s002.xlsx-Table_S7-Unnamed_1; SRT-30-e13906-s002.xlsx-Table_S8-Unnamed_1
Genes (5): FGF19 DNER CXCL1 CCL11 AXIN1

Column: SRT-30-e13906-s004.xlsx-ADHD-Table_S10_1_The_genomic_characteristics_of_inflammatory_cytokines_corresponding_to_ADHD_in_MR_analysis_Step_2
Genes (5): CD40 NTF3 AXIN1 FGF19 CCL11
